Gene lists read by software from the paper's tables and supplementary files (Rummagene). Names were converted to human gene symbols, whatever the organism studied; row order is not kept.

Genes (65): AAAS, ACAA1, AKAP12, ALB, ALDH18A1, ALYREF, ATAD3A, BASP1, CALR, CAPZB, CAVIN3, CCN1, CCT5, CD44, COTL1, CPOX, CTSB, DDX24, DKC1, FLNC, FSCN1, GLS, GNAS, HACD2, HMGN2, HNRNPR, HNRNPU, HSD17B12, HSP90B1, ITGA6, LIMA1, LMNB1, LMO7, MANF, MARCKSL1, MBOAT7, PDIA3, PDIA4, PFKP, PGRMC1, PLOD2, PNP, PODXL, PSIP1, PSMB3, PTPN1, PTRH2, RALA, RPLP0, RPS15, SCFD1, SFXN1, SLC39A3, SMU1, SRSF1, STOML2, SUCLG1, TMSB10, TMX3, TOMM70, TPM3, TXNDC5, U2AF2, UGGT1, VAT1
Column: v1.xml-Table_5-Accession_numberb

Paper: PMC13613164
